Paper: PMC10808121
Source: Rummagene, which extracts columns of genes from supplementary tables. Genes are given as human symbols even where the study used another organism, and not in the table's order.

Column: 41398_2024_Article_2751.nxml-Table_1-Gene_name
Genes (13): CADM1 CST6 CTSB DSG2 FBLN1 FCGBP FCN3 GOLM1 HSPG2 LAMB1 RTN4RL2 SOD2 UMOD
